Source: Rummagene, which extracts columns of genes from supplementary tables. Genes are given as human symbols even where the study used another organism, and not in the table's order.

Genes (18): COL1A2 CRAT CTBS FBLN2 FNBP1 HNRNPDL IFI16 LAS1L MRPS15 PUF60 RMDN1 SETX SHARPIN SPDYA TNC WRN ZFAND1 ZNG1E
Column: srep01689-s2.xls-S38e-4_Inclusion_in_Normal-GeneID; srep01689-s2.xls-S38e-4_Inclusion_in_Normal-geneSymbol
Caption: Supplementary InformationSupplementary Files

Genes (10): CCHCR1 DYRK1A EEF1D F10 GAK HDAC5 JMJD7-PLA2G4B RAP1GAP SETD4 SYTL2
Column: srep01689-s2.xls-S40_NBS_vs_TNBC-Normal_Breast_Tissue_vs_TNBC
Caption: Supplementary InformationSupplementary Files

Genes (15): ADARB1 ASAP3 BTAF1 DOCK8 FNTA GUK1 IFT81 IL32 MGLL MRPL55 MSH5 PYROXD2 REPS1 TANGO2 TM2D3
Column: srep01689-s2.xls-S40_NBS_vs_TNBC-Unnamed_1
Caption: Supplementary InformationSupplementary Files

Genes (30): ANKRD11 APPBP2 ARHGAP40 AXL CDK10 CTDSPL2 CTTN DENND5A DOCK9 EIF4A1 EPN2 FRMD4A GUK1 HEATR5A HSDL2 IL32 KMT2E LARP1B MEF2D MRPL55 NISCH PDE4DIP PDIA3 PMF1 RMC1 RNF14 SETD4 TARS2 TM7SF2 USP3
Column: srep01689-s2.xls-S40_NBS_vs_TNBC-Unnamed_2
Caption: Supplementary InformationSupplementary Files

Genes (60): ABCA2 ABCG1 ADARB1 ARHGEF16 B9D1 BCKDK BRAT1 BRF1 CCHCR1 CDK10 COL7A1 COQ8A CRTC2 CTSG DENND5A DOCK8 DRC3 EEF1D EHMT2 ELP5 GAK GUK1 HSPG2 IGSF9 IL32 JMJD7-PLA2G4B KIZ LARP1B MAN2A2 METTL17 MPDZ MRPL55 NCAPG2 NDUFS7 NELL2 NISCH PDE4DIP PI4KA PICK1 RAP1GAP REPS1 RHBDF1 RPS4X RSRC2 SETD4 SH3BP2 SPEF2 SPTAN1 STAB1 SYNE1 TANC1 TCEA2 TCOF1 TFAP2A TFPI TM7SF2 TRAPPC6B VPS13D ZDHHC13 ZFAND2B
Column: srep01689-s2.xls-S40_NBS_vs_TNBC-Unnamed_3
Caption: Supplementary InformationSupplementary Files

Genes (53): ANKRD11 ANO1 ASAP1 AXL BANF1 CCDC88C CCNT2 CDK10 CDK8 CEP43 CLPX CRTC2 CTDSPL2 CTTN DENND5A DGKD DRC3 EEF1D EIF4A1 ENO1 EPB41L1 GUK1 JAG1 LDB2 LMO7 LPP MED6 MEF2D MRPL55 MYCBP2 NCOR1 NIN NISCH PDE4DIP PDIA3 PLEKHA6 POM121 PRRC2C RABGAP1L RBM47 RNF14 RPS24 RSRC2 SORBS2 SPTAN1 TANC1 TBC1D5 TFPI TJP1 TM2D3 TMEM126B TSR1 USP3
Column: srep01689-s2.xls-S40_NBS_vs_TNBC-Unnamed_4
Caption: Supplementary InformationSupplementary Files

Genes (13): ALAD ATP10A CAPRIN2 CCHCR1 CCNL2 CDK13 MED24 PALS1 RAB3IP RPLP0 STING1 SUPT20H TAF1D
Column: srep01689-s2.xls-S41_NBS_vs_Non-TNBC-Normal_Breast_Tissue_vs_Non-TNBC
Caption: Supplementary InformationSupplementary Files

Genes (13): ACAD9 AUP1 BOC CPSF7 GUK1 PACRGL PARP2 PLK3 PTPRE STK11IP TAF1D TM2D3 WIPI2
Column: srep01689-s2.xls-S41_NBS_vs_Non-TNBC-Unnamed_1
Caption: Supplementary InformationSupplementary Files

Genes (30): ANKRD11 ARHGAP40 BOC CEMIP2 CNN2 CROCC CRTC2 CTBP2 DGKD DOCK9 FGD4 FRMD4A GUK1 KIAA1217 MAP4 ME3 MEF2D MPRIP MYO9B NPHP3 PDIA3 PMF1 POLG RPLP0 RPS5 SNRPN STING1 TRAPPC6B USP25 ZNF562
Column: srep01689-s2.xls-S41_NBS_vs_Non-TNBC-Unnamed_2
Caption: Supplementary InformationSupplementary Files

Genes (37): ACAD9 ALAD ASXL1 AUP1 BOC CAPRIN2 CCNK CCNL2 COL7A1 CPSF7 CRTC2 EEIG1 ELP5 ENPP2 GUK1 HERPUD2 HSPG2 HTT KIAA1217 KIZ NLK NPHP3 PICK1 PLK3 PTCD3 RAB3IP RPLP0 SH3BP2 SLC6A9 STING1 SYNE1 SYTL1 TAF1C TAF1D TFAP2A TRAPPC6B ZSWIM7
Column: srep01689-s2.xls-S41_NBS_vs_Non-TNBC-Unnamed_3
Caption: Supplementary InformationSupplementary Files

Genes (46): ANKRD11 ASXL1 CAMK2D CAPRIN2 CARMIL1 CCNL2 CNN2 CPSF7 CTBP2 EEIG1 ELN ENO1 FIP1L1 GLMP GUK1 HAGH ITCH JAG1 KIAA1217 KIF13A LMO7 MAP4 MAPK9 MEF2D MPRIP MS4A4A MYEF2 MYO18A NT5C2 PACRGL PARD3 PDIA3 POLG PPP3CB RASSF5 RERE RPLP0 RPS24 SCAPER STING1 TAF1D TCERG1 TESC TM2D3 TRAPPC6B USP25
Column: srep01689-s2.xls-S41_NBS_vs_Non-TNBC-Unnamed_4
Caption: Supplementary InformationSupplementary Files

Genes (1268): A2M AAAS AACS AASS ABCB6 ABCB8 ABCC10 ABCC3 ABCC5 ABCD4 ABCF3 ABCG1 ABHD11 ABHD14B ABHD16A ABTB1 ACAA1 ACAD10 ACAD11 ACAD8 ACAD9 ACBD4 ACCS ACP2 ACSM1 ACTB ADA ADAM33 ADAMTS10 ADAMTSL1 ADARB1 ADCY4 ADCY6 ADD1 ADGRL4 ADHFE1 ADM AEBP1 AEBP2 AFAP1L2 AGER AKNA AKR1B1 AKR1C1 AKR1C2 ALAD ALDH1L1 ALDH3A1 ALDH3B1 ALKBH2 ALPK1 ALS2CL AMBRA1 AMDHD2 AMT AMZ2 ANAPC5 ANKHD1-EIF4EBP3 ANKRD13D ANKRD52 ANKRD54 ANKZF1 ANO9 ANXA4 AP1G2 AP5Z1 APBB1 APEH APEX1 APOL3 AQP3 ARAP1 ARAP3 ARF5 ARFGAP1 ARFGEF1 ARFIP2 ARHGAP26 ARHGAP27 ARHGAP33 ARHGAP4 ARHGAP45 ARHGAP9 ARHGEF16 ARHGEF40 ARID5A ARL2 ARL6IP4 ARMCX4 ARPC3 ARSA ASCC2 ASL ASTE1 ASXL1 ATAT1 ATF3 ATF4 ATG13 ATG16L1 ATG16L2 ATG4B ATP13A1 ATP13A2 ATP5MC1 ATRX ATXN2L ATXN7L2 AUP1 AXIN1 AZU1 B4GALNT3 B4GALNT4 B4GALT3 B9D1 BAP1 BAX BBS1 BCKDHA BCKDHB BCKDK BCL2L11 BCL3 BCS1L BDH2 BECN1 BMAL1 BOC BRAT1 BRD1 BRD2 BRMS1 BRPF1 BTF3 BTN3A2 BTN3A3 C1QTNF6 C1orf35 C2CD2L C6orf136 CACNA2D2 CACNB3 CAD CALCOCO1 CAMK2B CANT1 CAPN2 CAPRIN2 CARD8 CARD9 CARS1 CARS2 CASC3 CASP2 CASP4 CBLB CBS CC2D1B CCAR2 CCDC136 CCDC14 CCDC157 CCDC158 CCDC183 CCDC24 CCDC28B CCDC74A CCDC74B CCDC88B CCDC90B CCDC9B CCNK CCNL2 CD164L2 CD247 CD36 CD3E CDC16 CDC23 CDC42SE1 CDCA7 CDIN1 CDIPT CDK10 CDK11A CDK16 CDK18 CDK2 CDK20 CEACAM19 CELF2 CELSR2 CELSR3 CEP170 CEP192 CEP350 CERS2 CERS4 CFAP119 CFAP157 CFAP298 CFAP69 CFAP70 CFB CFH CHCHD7 CHD2 CHD4 CHD6 CHKB CHORDC1 CHRD CIAO1 CIZ1 CLEC16A CLEC7A CLIC3 CLK4 CLMN CLPTM1L CMYA5 CNNM3 CNOT3 COASY COG2 COG4 COL1A2 COL7A1 COL9A3 COMTD1 COP1 COPG1 COPS5 COPS6 COQ10A COQ6 COQ8A COX7A1 CPNE1 CPNE3 CPSF1 CPSF7 CPT1B CRACR2B CRBN CREB3L4 CREBZF CRELD1 CRIP1 CRIP2 CRTC2 CSF3 CSF3R CSTF2 CSTPP1 CTPS1 CTSG CTSW CUL9 CUTA CWC15 CXCL3 CYP27B1 CYP4F11 CYP4F12 CYP4V2 CYTH2 DALRD3 DBNL DCAF13 DCTN1 DCTN2 DCTN3 DDAH2 DDIT3 DDR1 DDX11 DDX18 DDX23 DDX24 DDX39B DDX41 DDX46 DDX47 DDX51 DDX55 DENND5A DENND6B DERL3 DFFB DGAT1 DGCR2 DGCR8 DGKA DGKZ DHRS13 DHRS2 DHRS4L2 DHX57 DLG1 DMKN DMTN DNAH1 DNAH10 DNAJB12 DNAJB2 DNAJC11 DNAJC2 DNASE1L3 DNHD1 DOCK8 DPAGT1 DPF2 DPH7 DPP3 DPP7 DRC3 DRG2 DTX3 DUSP28 DVL1 DVL3 DXO DYNC1LI1 DYNLL1 DZIP3 ECI2 EEF1A1 EEIG1 EFCAB7 EFEMP2 EFHC1 EFNA1 EGFL8 EHMT2 EIF1 EIF2B4 EIF2B5 EIF3B EIF3D EIF3M EIF4A2 EIF4G1 EIF6 ELAC2 ELF3 ELMO2 ELMOD3 ELP5 EML3 ENDOV ENO2 ENPP2 EOGT EPC1 EPHB6 EPN3 EPS8L1 EPS8L2 EPSTI1 ERBB3 ERCC3 ERI1 ERICH1 ESYT1 EWSR1 EXOC3 EXOC7 EXOSC2 EXOSC8 F12 FAABTP FAAH FADS3 FAH FAHD2A FAHD2B FAM107A FAM135A FAM241B FAM50A FANK1 FASTK FBXL6 FBXO7 FBXW5 FCGR2B FCHSD1 FCSK FES FGD2 FGFR1 FHIP2B FIBP FKBP2 FLAD1 FLII FLNA FLOT1 FLT4 FMO1 FN1 FNBP1L FOXP3 FTSJ1 FXYD3 FYCO1 GAA GABARAPL1 GAK GALE GALT GAPDH GAREM2 GBA1 GBA2 GBGT1 GBP1 GCA GDPD3 GGT1 GIGYF1 GIT1 GLG1 GLYCTK GMPPA GMPR2 GNB2 GNG5 GNL3 GNPTG GOLGA2 GORASP1 GPAA1 GPAT2 GPATCH2L GPATCH4 GPC1 GRB7 GRINA GRIP2 GRK2 GSAP GSDMD GSS GSTZ1 GTF2H2 GTF2H4 GTPBP2 GTPBP3 GTPBP4 GUCY1A1 GUK1 H2AZ1 HAAO HACL2 HAGHL HAT1 HAUS7 HAX1 HCFC1R1 HDAC10 HDAC3 HDAC6 HDAC7 HDLBP HECTD3 HELZ2 HEMK1 HERPUD2 HEXD HFE HID1 HIP1R HK1 HLA-A HLA-C HLA-DMA HLA-DOB HLA-F HMBS HMG20B HMGN1 HMGN2 HNRNPH1 HNRNPH3 HNRNPM HPN HPS4 HRAS HS2ST1 HSF1 HSF4 HSH2D HSPG2 HTRA2 HTT HYI IBTK ICAM4 ICOSLG IDH3A IDH3B IDH3G IFFO1 IFRD2 IFT122 IFT172 IFT27 IFT43 IFT80 IGSF9 IL11RA IL17RB IL17RC IL32 ILF2 ILK ILKAP IMP4 IMPDH2 ING4 INPP5J INTS11 INTS3 INTS6 INTS6L INTS8 INVS IPO4 IRAG2 IRF7 IRF9 ISCU ITGA10 ITGA3 ITGA5 ITGA7 ITK ITPRID2 IZUMO4 JAML JMJD7-PLA2G4B JTB JUP KANK1 KANSL2 KAT6B KAZN KCNC4 KDM2B KDM3A KDM3B KDM5C KIAA1671 KIF12 KIZ KLC2 KLF4 KLF6 KLF8 KLHL21 KLHL35 KLK5 KLRD1 KLRK1 KMT2D KMT5C KRI1 KRIT1 KRT15 KRT17 KRT5 KRT6A KRT8 KRT80 KTN1 L3MBTL2 LAMA4 LAMB2 LARGE2 LARP1B LCN2 LDLRAP1 LEMD2 LEMD3 LGI4 LILRB5 LIME1 LIMS2 LLGL1 LMF2 LMLN LMNTD2 LRCH4 LRRC41 LRRC51 LST1 LTC4S LUC7L LY6K LYPLA2 LZTFL1 LZTR1 MACF1 MAEA MAGED1 MAGOHB MAMDC4 MAN2A2 MAN2B1 MANBA MANSC1 MAP1LC3A MAP2K2 MAP3K1 MAP3K12 MAP3K6 MAP4K2 MAP7D1 MAPKBP1 MARCHF6 MARF1 MARK4 MARS1 MAT2A MATR3 MBTD1 MCAM MCM3AP MCM9 MCOLN1 MCRIP1 MCRS1 MDGA1 MDK MDP1 MECR MED13L MED23 MEN1 METTL17 METTL25B METTL2B MFF MFN1 MFSD2A MIB2 MICAL1 MICALL2 MICU2 MIIP MITD1 MKRN1 MLXIP MLXIPL MMS22L MOB2 MOK MORF4L1 MOSPD3 MOV10 MPDZ MRPL28 MRPL52 MRPL55 MRPS22 MST1 MSTO1 MT1E MTA1 MTA2 MTCH1 MTG1 MTMR11 MTUS1 MTX1 MUS81 MUTYH MXRA8 MYD88 MYL6 MYL6B MYO1G MYO7A NAA10 NAA40 NAALAD2 NACA NADSYN1 NAGA NAGK NAPRT NBEAL2 NCAPH2 NCF4 NCKAP5L NCKIPSD NCOR2 NDRG2 NDUFA10 NDUFAF7 NDUFB10 NDUFS2 NDUFS7 NDUFV1 NECAB3 NECAP1 NEK9 NELFCD NELFE NELL2 NFKBIB NFKBIZ NGDN NICN1 NID2 NISCH NIT1 NIT2 NKIRAS2 NKTR NLK NLRC5 NME4 NMRK1 NMT2 NOC3L NONO NOP2 NOTCH4 NPAS2 NPEPPS NPHP1 NPHP3 NPHP4 NPR2 NPRL2 NR1H3 NR2C2 NRBP2 NSD1 NSUN5 NT5C3B NTRK1 NUCB1 NUDT22 NUDT8 NUMA1 NUP35 NUP54 NUP85 NXF1 OBSL1 OCIAD2 OGFOD2 OLFML3 OPLAH ORC2 ORMDL1 OS9 OTUB1 OTUD5 OVGP1 OXSM P2RX4 P3H1 P4HTM PA2G4 PABPC1 PABPC4 PACS2 PADI2 PAPOLG PAQR6 PARP1 PAXX PCBP4 PCCB PCDHA13 PCID2 PCIF1 PCNX2 PCSK7 PCYT1A PDCD6 PDE1B PDE4DIP PDHB PDLIM4 PDZD11 PEX1 PFDN5 PFKL PFKM PGAP1 PGAP2 PGGHG PHB2 PHF1 PHF20L1 PHF6 PHF7 PHF8 PHIP PHLDB1 PHRF1 PHYHD1 PI4KA PIAS3 PICK1 PIDD1 PIEZO1 PIGO PIGQ PIK3CD PILRB PIP4P1 PISD PITPNM1 PITRM1 PKD1 PLAGL1 PLCD1 PLCD4 PLEKHG3 PLEKHG5 PLK2 PLK3 PLSCR1 PLXNB1 PLXNB3 PMM1 PNPLA2 PNPLA7 PNPT1 PODXL POGZ POLM POLR1C POLR2G POLR3C POLR3GL POMGNT1 POMT1 POMT2 POP5 PORCN PPFIBP2 PPIE PPIL2 PPM1M PPME1 PPOX PPP1R16A PPP1R35 PPP2R2A PQBP1 PREB PREX1 PRG2 PRKAG1 PRMT2 PRMT5 PRODH PRP4K PRPF31 PRPF39 PRPF40B PRRC2A PRRG2 PRX PSMB4 PSMB8 PSMB9 PSMD11 PSMD13 PSMD2 PSMD4 PSME2 PSRC1 PTCD3 PTGES2 PTGR2 PTGS2 PTMA PTPN18 PTPN21 PTPN6 PTPRN PWP2 QARS1 RAB11FIP1 RAB24 RAB34 RAB3IP RABGGTA RABGGTB RABL6 RACK1 RAD52 RAD54L2 RAD9A RAI2 RALGDS RAN RANGRF RAP1GAP RAPGEF3 RASGRP2 RASL10A RASSF7 RBCK1 RBM25 RBM3 RBM33 RBM45 RBM5 RBM6 RCCD1 RCHY1 REC8 RELA RELB RELL2 RELT RETREG2 REV1 RGL2 RGP1 RGS11 RGS2 RGS4 RHBDF1 RHBDF2 RHPN1 RIOK1 RMND5B RMP64 RNF123 RNF181 RNF207 RNF213 RNF214 RNF215 RNF44 RNH1 RNPEPL1 ROBO3 RPGR RPL10 RPL13A RPL18 RPL23 RPL28 RPL8 RPL9 RPLP0 RPP21 RPP30 RPS18 RPS2 RPS20 RPS21 RPS28 RPS6KB1 RPS6KB2 RPS6KC1 RRP12 RRP8 RSRP1 RUFY1 RUSC1 RWDD2B S100A13 SAMD4A SART1 SBF1 SCARB1 SCNN1D SCRN2 SDC3 SDK1 SEC14L2 SELENBP1 SELENOS SEMA3B SEPTIN3 SEPTIN4 SEPTIN5 SETD4 SETD6 SETDB1 SETMAR SF1 SFI1 SFT2D1 SGK1 SGSM3 SH2D3A SH3BP2 SH3TC1 SHE SHISA5 SHMT2 SHROOM4 SIDT2 SKIC2 SKIL SLAIN2 SLC12A9 SLC17A9 SLC20A1 SLC22A5 SLC25A14 SLC25A3 SLC25A37 SLC26A6 SLC29A1 SLC2A3 SLC33A2 SLC35B1 SLC35C1 SLC37A4 SLC39A9 SLC6A9 SLC75A1 SLX4 SMARCC2 SMARCD3 SMARCE1 SMOX SMPD4 SMTN SMYD2 SNRPA1 SNRPE SNX15 SNX16 SNX17 SOCS2 SORBS3 SP140L SPAG4 SPAG8 SPATA20 SPATA7 SPEF2 SPEG SPNS1 SPTAN1 SRA1 SREBF1 SREK1 SRRM1 SRSF5 SSB SSH3 SSR2 SSRP1 STARD3NL STAT2 STAT5B STAT6 STEAP2 STING1 STK16 STK40 STX10 STX18 STX4 SULF2 SULT1A2 SUN1 SUOX SYNE1 SYNE4 SYT8 SYTL1 SYVN1 SZT2 TAB3 TAF1C TAF1D TAF6 TAFAZZIN TAMM41 TANC1 TAP1 TBC1D10A TBC1D20 TBC1D25 TBK1 TCAIM TCEA2 TCEAL2 TCEAL4 TCF7 TCIRG1 TCOF1 TDG TELO2 TFAP2A TGFBI TGOLN2 THADA THBS3 TIMM10B TINAGL1 TINF2 TJAP1 TKFC TLE2 TLN2 TM4SF1 TM7SF2 TMEM107 TMEM116 TMEM120A TMEM138 TMEM150A TMEM175 TMEM205 TMEM218 TMEM222 TMEM234 TMEM25 TMEM33 TMEM79 TMEM80 TMEM91 TMUB2 TNFRSF10B TNFRSF14 TNFRSF25 TNFRSF4 TNNT2 TNRC6A TNS1 TNS2 TOGARAM2 TOMM40 TONSL TOP3B TPCN1 TPM2 TPM3 TPP1 TPRN TPT1 TRA2A TRABD TRAF4 TRAPPC13 TRAPPC4 TRAPPC6B TRIM27 TRIM33 TRIM45 TRIM69 TRMT112 TRMT13 TRMU TRNAU1AP TRO TROAP TRPT1 TRPV6 TSEN2 TSPAN1 TSPAN17 TSPAN31 TSPAN4 TSSC4 TSTD1 TTC19 TTC21A TTC23 TTC31 TTC8 TTLL3 TUBA4A TUBGCP6 TYMP U2AF1 UAP1L1 UBC UBE2D3 UBE2Q1 UBE2V1 UBR5 UBXN1 UBXN11 UCKL1 UNC45A UNC93B1 UQCRC1 UQCRQ USP11 USP16 USP20 USP34 USP39 USP42 VARS2 VILL VIM VPS13D VPS16 VPS28 VPS51 WAC WBP1 WDFY4 WDR19 WDR45 WDR46 WDR55 WDR6 WDR70 WDR73 WDR74 WDR81 WDR83 WDR90 WDTC1 WHR1 WRAP53 WRAP73 XPOT YBX3 YDJC YIF1A YIPF3 YPEL4 ZBTB17 ZBTB21 ZBTB35 ZC3H14 ZCCHC8 ZDHHC13 ZDHHC4 ZFC3H1 ZFYVE19 ZFYVE26 ZGPAT ZKSCAN3 ZNF10 ZNF181 ZNF232 ZNF3 ZNF419 ZNF438 ZNF446 ZNF577 ZNF655 ZNF662 ZNF691 ZNF692 ZNF7 ZNF711 ZNF76 ZSCAN25 ZSWIM7 ZSWIM8 ZWINT ZYX ZZZ3
Column: srep01689-s2.xls-S41_NBS_vs_Non-TNBC-Unnamed_6
Caption: Supplementary InformationSupplementary Files

Genes (1753): AASS ABCA5 ABCB9 ABCE1 ABHD11 ABHD14B ABHD17A ABI1 ABL2 ABRAXAS2 ABTB1 ACAD10 ACAP2 ACAP3 ACIN1 ACOT9 ACOX1 ACSF2 ACSL3 ACTN4 ACTR2 ACVR1B ADAM15 ADAM9 ADAMTS9 ADCY4 ADGRF5 ADGRG1 ADNP ADRM1 AEBP1 AFAP1 AFDN AFG2B AFG3L2 AFMID AFTPH AGAP1 AGAP3 AGTR1 AHCTF1 AHCYL1 AHI1 AHSA1 AKAP1 AKR1A1 AKT1 ALDH7A1 ALG11 ALKBH3 ALS2 AMD1 AMFR AMIGO2 AMMECR1L AMPD2 ANK1 ANK2 ANK3 ANKAR ANKHD1 ANKLE2 ANKMY1 ANKRD11 ANKRD12 ANKRD13A ANKRD17 ANKRD33B ANKRD46 ANP32B ANXA11 ANXA2 ANXA5 ANXA6 AOPEP AP1G1 AP2S1 AP3D1 AP3S2 AP4B1 AP5M1 APAF1 APCDD1L API5 APLP2 APOL1 APOL3 APP APTX ARCN1 AREL1 ARF3 ARF4 ARFGAP1 ARHGEF10L ARHGEF11 ARHGEF12 ARHGEF3 ARHGEF7 ARHGEF9 ARID1B ARID4A ARID4B ARID5A ARIH1 ARIH2 ARL13B ARL4A ARL5A ARMC10 ARMH1 ARPC2 ARPC4 ARRDC3 ARVCF ASAP1 ASCC1 ASH1L ASL ASNS ASPSCR1 ASXL1 ATAD2 ATAD3B ATF2 ATF7IP ATG12 ATG16L2 ATG9A ATP13A3 ATP1A2 ATP2B1 ATP2C1 ATP5MF ATP5MK ATP5PB ATP6V0A1 ATP6V0B ATP9A ATPAF2 ATR ATXN2 ATXN2L AXIN2 AXL AZI2 B9D1 BACC1 BAG6 BAZ1A BAZ2B BBC3 BBOF1 BBX BCAR1 BCAS4 BCAT2 BCL11A BCL2L11 BCL2L12 BCL2L13 BCLAF1 BCOR BCS1L BDH2 BEX4 BFAR BID BIRC3 BKGD BLTP1 BLTP2 BMP1 BOLA3 BPHL BPTF BRD10 BRD8 BRD9 BRI3 BROX BTBD10 BTN2A1 BTRC BUD23 C14orf132 C14orf93 C16orf46 C19orf12 C1orf52 C6orf136 C6orf141 C8orf58 CA5B CACNB3 CALCRL CAMK1 CAMK2D CAMLG CANX CAP2 CAPN5 CAPN7 CAPRIN2 CARD19 CARD8 CARMIL1 CARS2 CAST CBLB CBX4 CBY1 CC2D2A CCDC14 CCDC186 CCDC57 CCDC66 CCDC82 CCDC88C CCDC91 CCDC92 CCM2 CCNB1IP1 CCND3 CCNL1 CCNL2 CCNT2 CCT2 CD44 CD46 CD47 CD55 CD59 CD63 CD81 CD82 CD99L2 CDC14A CDC42 CDC42BPA CDC42BPB CDC42EP1 CDC42SE2 CDCA7 CDH1 CDH11 CDH23 CDK10 CDK16 CDK2 CDK5RAP1 CDS1 CDYL CEBPZOS CENATAC CENPC CENPK CENPV CEP120 CEP164 CEP170 CEP43 CEP83 CERS4 CERS5 CFAP298 CFAP69 CGREF1 CHCHD7 CHD2 CHD6 CHEK2 CHKA CHKB CHMP2B CHMP3 CHMP5 CHPF2 CHPT1 CHRAC1 CHSY1 CHTF18 CHTF8 CHTOP CHURC1 CHURC1-FNTB CIBAR1 CIC CIDEB CIMAP1B CISH CKLF CKMT2 CLASP1 CLDN15 CLEC16A CLMN CLPX CLSTN1 CLTB CMTM7 CNN2 CNOT2 CNOT9 COA1 COASY COBLL1 COG2 COG4 COL1A1 COL3A1 COL6A3 COL9A2 COMT COPA COPE COPS3 COX17 COX20 CPEB2 CPEB4 CPNE1 CPSF4 CPSF6 CPSF7 CPZ CRAMP1 CREBBP CREBZF CRELD1 CREM CRIM1 CRIP2 CRTAP CRYZ CSAD CSNK1A1 CSNK1D CSNK2A1 CSRP1 CTBP1 CTBP2 CTBS CTDNEP1 CTDSP2 CTDSPL2 CTNNA1 CTNND1 CTTN CUL1 CXXC5 CYBC1 CYLD CYP4F12 CYRIB CYYR1 D2HGDH DAG1 DAP3 DAZAP1 DBR1 DCAF10 DCAF6 DCN DCTD DCUN1D4 DCUN1D5 DDAH2 DDR1 DDX11 DDX23 DDX27 DDX3X DDX42 DDX46 DDX6 DECR2 DEDD2 DENND2B DENND4A DENND4C DENND5A DESI2 DGKH DGLUCY DGUOK DHDH DHRS4L2 DHRS7B DHX34 DIAPH1 DICER1 DIS3 DIS3L2 DLG3 DLST DMTF1 DNAAF2 DNAJA1 DNAJB6 DNAJC17 DNM1L DOCK8 DOP1A DPM1 DRAM2 DROSHA DTWD1 DTYMK DYRK1A E2F6 EBAG9 EBPL ECHDC1 ECHDC2 EDEM1 EDN2 EDRF1 EEA1 EED EEF1A1 EEF1AKMT2 EEF1D EEIG1 EFCAB14 EFEMP1 EFNA1 EFS EGLN1 EGLN3 EHBP1 EHBP1L1 EHF EHMT1 EIF1 EIF2B5 EIF2S3 EIF3E EIF3H EIF3I EIF3K EIF3M EIF4A1 EIF4A2 EIF4E2 EIF4G1 EIF4G2 EIF5 EIF6 ELF2 ELK3 ELL2 ELMOD3 ELN ELP2 EMP3 ENAH ENO1 ENTPD1 ENTPD6 EPB41L1 EPB41L2 EPB41L3 EPC1 EPHA2 EPHB1 EPN2 EPS8L1 EPS8L2 ERBB4 ERBIN ERCC1 ERCC8 ERP29 ESAM ESR1 ESRP1 ESYT1 ETFA ETNK2 ETS2 ETV3 ETV6 EVA1C EVC EWSR1 EXD2 EXOC3 EXOC7 EXOSC3 EYA3 F3 FAAP20 FAM107B FAM110B FAM114A2 FAM120AOS FAM124B FAM131A FAM13B FAM193A FAM193B FAM204A FAM228B FAM32A FAM3B FAM47E FAM53B FAM76B FANCM FANK1 FAP FASTKD4 FAT1 FBLN5 FBRS FBXL19 FBXL3 FBXO3 FBXO33 FBXO38 FBXW11 FCGRT FDFT1 FEZ2 FGF13 FGFR1 FGFR1OP2 FGGY FIP1L1 FKBP1A FLAD1 FLNA FLNB FLOT2 FLYWCH1 FMNL2 FMNL3 FN1 FNBP1L FNBP4 FNDC3A FNDC3B FOXN2 FRMD8 FRS2 FUT6 FXR1 FYB1 FZD6 G3BP1 G3BP2 GABARAPL1 GABPB2 GALE GALK2 GAPVD1 GATA2 GATAD2A GBA2 GCOM1 GCSAM GFM2 GGA1 GGCX GGT1 GGT7 GID8 GIMAP4 GIPC1 GIT2 GK5 GLCCI1 GLIS2 GLMP GLS GLT8D1 GLUL GNL2 GNPTAB GOLGA4 GPALPP1 GPBP1 GPBP1L1 GPR157 GPS1 GPX2 GRAMD1A GRB10 GRIA3 GSE1 GSKIP GSTZ1 GTPBP1 GTPBP10 GUCD1 GUK1 GYPC HADH HAGH HAPLN3 HARS2 HBS1L HCFC2 HDAC1 HDAC5 HDHD3 HDLBP HEBP2 HECTD1 HELZ HES4 HIKESHI HIPK1 HIPK3 HIRIP3 HIVEP1 HIVEP2 HLA-DMA HLA-DQB1 HLA-F HM13 HMGCS1 HMGN1 HNRNPA1 HNRNPAB HNRNPC HNRNPD HNRNPK HNRNPM HNRNPUL2 HP1BP3 HPS4 HSD17B14 HSF4 HSP90AA1 HSP90AB1 HSPD1 HUS1 HUWE1 HYAL2 HYI ICA1 ICA1L IDE IDS IFI16 IFI44 IFITM2 IFRD2 IFT122 IFT20 IGSF3 IGSF8 IL16 IL18BP IL1RN IL4R ILF2 ILF3 IMMP1L IMPDH1 INF2 INPP1 INPP4B INTS15 INTS3 IP6K2 IRF1 IRF6 IRF7 IRF9 ISOC2 IST1 ISYNA1 ITCH ITGB6 ITPR1 ITPRID2 JAG1 JKAMP JOSD2 JPT2 KANSL2 KANSL3 KATNA1 KCNC4 KCNMA1 KCTD20 KCTD21 KDM1A KDM3B KDM4C KDM6A KHDRBS3 KIAA0040 KIAA0319L KIAA1191 KIAA1217 KIAA1328 KIF12 KIF13A KIF16B KIF23 KIF2A KIFC1 KIN KLC1 KLF7 KLHDC10 KLHL24 KLHL5 KMT2E KMT5A KMT5B KRIT1 KRTCAP2 KTN1 LAMA5 LAMTOR3 LARP1 LARP4 LATS2 LCORL LDAF1 LDB2 LDHA LDLRAD4 LEF1 LENG8 LETMD1 LGALS1 LGALS3 LGALS8 LGMN LIMK2 LMO7 LONRF3 LPIN2 LRIG2 LRPPRC LRR1 LRRC39 LRRC51 LRRC75B LRRC8E LRRFIP1 LSM12 LSM14A LSM14B LTA4H LTBP4 LTBR LUC7L LUC7L2 LUC7L3 LY9 LYPD3 LYRM1 LZTS2 LZTS3 MACF1 MACROH2A1 MAEA MAK MAN1B1 MAOB MAP2 MAP2K3 MAP3K8 MAP4K3 MAP4K4 MAP7D1 MAPK1IP1L MAPK9 MAPKAP1 MAPT MARCHF2 MARCHF7 MARF1 MARK2 MARVELD2 MASP1 MATR3 MB MBIP MBNL1 MBNL2 MBTD1 MCAT MCCC1 MCCC2 MCFD2 MCL1 MDC1 MDH1 MECP2 MED15 MED4 MED6 MEF2D MEIS2 METTL13 METTL14 METTL21A METTL2B MFF MFGE8 MFN1 MFSD12 MIA2 MICA MICB MICOS10 MIEF1 MINDY3 MIOS MKRN1 MLEC MLPH MMP24OS MMS19 MOB4 MOCS1 MOGS MORF4L1 MORF4L2 MPHOSPH8 MPPE1 MPRIP MPV17 MPZL1 MRPL22 MRPL33 MRPL48 MRPL49 MRPL55 MRPS27 MRRF MS4A4A MSANTD3 MSL1 MTA1 MTCH1 MTCL1 MTDH MTERF3 MTERF4 MTFR1L MTHFD1L MTHFD2 MTMR10 MTMR12 MTMR14 MTMR2 MTMR3 MTNAP1 MTOR MTRF1 MTRFR MTUS1 MUC1 MUC20 MUTYH MX1 MX2 MXD4 MYB MYCBP2 MYEF2 MYL6 MYLIP MYO18A MZT2A N4BP1 N4BP2L2 NAB1 NABP1 NACA NADK NAGK NAMPT NAP1L1 NAP1L4 NAT1 NAV2 NCK1 NCOR2 NDRG1 NDRG2 NDST1 NDUFAF6 NDUFB2 NDUFS2 NDUFV1 NDUFV3 NECTIN4 NEDD8 NEK6 NELFA NELFB NENF NEU3 NF1 NFAT5 NFIB NFIC NFKBIE NFKBIZ NGLY1 NHERF1 NHP2 NHSL3 NIN NIPA2 NISCH NKTR NME2 NME4 NMRK1 NOAZFP NOD2 NOP16 NOSTRIN NOTCH3 NPHP4 NPIPA9 NPIPB5 NPLOC4 NPTN NR1H3 NR2C2AP NR4A1 NRDC NRIP1 NRM NRP1 NSD2 NSFL1C NSMCE4A NSMF NSUN2 NSUN4 NT5C2 NTRK2 NUB1 NUBP2 NUCB2 NUMA1 NUMB NUP35 NUP50 NUP62 NUP98 NXPE3 OBSL1 OCIAD1 OCRL ODF2 OGFOD2 OGFRL1 OGT OLFML3 OPA1 ORC3 ORC4 OSBPL9 OSGEP OSR2 PABPC4 PACRGL PACSIN3 PAICS PALM2AKAP2 PAM PAN3 PAPOLA PARD3 PARP11 PARP6 PARPBP PARVA PASK PBRM1 PBX1 PBX2 PBX3 PCBP2 PCBP4 PCED1B PCM1 PCNP PCNX1 PCNX4 PDCD4 PDCD6 PDE8B PDHA1 PDIA3 PDP1 PDPR PEA15 PER3 PEX11A PEX19 PEX26 PEX5 PFDN5 PFKFB3 PGAP2 PGBD2 PGM3 PHC1 PHF11 PHF14 PHF20 PHF21A PHF3 PHF8 PHGDH PHLDB1 PHOSPHO2 PI4KB PICALM PIEZO1 PIGN PIK3C2A PILRB PIN4 PIP5K1B PISD PITHD1 PITPNB PITPNC1 PITRM1 PKM PKP4 PLAGL1 PLAT PLCL1 PLD3 PLEKHA1 PLEKHA5 PLEKHA6 PLEKHB2 PLEKHG4B PLEKHM2 PLEKHS1 PLPP1 PMEPA1 PML PMM1 PMP22 PNISR PNPLA2 PNPLA8 POC1A POFUT2 POGK POGZ POLG POLR2D POLR2H POLR3H POSTN POU2F1 PPARD PPFIA1 PPFIBP1 PPHLN1 PPM1A PPM1K PPP1CA PPP1R13B PPP1R2 PPP1R21 PPP1R3E PPP1R7 PPP2R2A PPP2R5A PPP2R5D PPP3CB PPP3R1 PPP4C PPP6C PPT2 PPWD1 PRCC PRDM2 PREB PRELID3B PREPL PRKCI PRKCZ PRKRA PRKRIP1 PRPF3 PRPF39 PRPF40A PRPSAP2 PRRC2C PRRX1 PRSS16 PRSS8 PSMA1 PSMA2 PSMA4 PSMA6 PSMB9 PSME4 PSMG4 PSPH PTBP1 PTBP2 PTBP3 PTEN PTGES3 PTK2 PTMA PTP4A2 PTPN12 PTPN2 PTPN21 PTPRC PTPRF PTRH2 PUM2 PUS1 PWWP2A PWWP3A PXN PYCR1 PYM1 PYROXD2 QDPR QKI QTRT2 R3HDM4 RAB1A RAB30 RAB34 RAB35 RAB40B RAB5A RAB5IF RAB8A RABGAP1L RABGGTB RAC1 RAD1 RAD23B RAI2 RALGAPB RALGDS RAN RANBP3 RANGAP1 RAP1B RAPGEF1 RAPGEF2 RAPGEF5 RARG RASA1 RBBP5 RBBP6 RBBP8 RBCK1 RBKS RBM12 RBM12B RBM23 RBM25 RBM3 RBM38 RBM39 RBM47 RBM5 RBMX RBPMS RBSN RC3H2 RCC2 RCOR3 RDH13 REL RELA REPIN1 REPS1 RERE REXO2 RFC1 RFC5 RFFL RFX5 RGL2 RGS12 RGS2 RHBDD1 RHOC RHOH RHOQ RHOT2 RHOU RIC8B RIF1 RILPL2 RIOK3 RIPK2 RITA1 RMP64 RNASEH2B RNF10 RNF114 RNF135 RNF14 RNF146 RNF167 RNF181 RNF185 RNF24 RNF38 RNF43 RNF7 RNF8 RNH1 RNPS1 RO60 RPE RPL15 RPL22 RPL23 RPL29 RPL3 RPL37 RPL5 RPL7L1 RPLP0 RPN2 RPRD2 RPS2 RPS24 RPS25 RPS3 RPS3A RPS6KB1 RPS6KB2 RPS6KL1 RRBP1 RREB1 RSRC1 RSRC2 RSRP1 RWDD3 RXRB S100A13 SAP30 SAP30BP SAR1A SARAF SCAF11 SCAF8 SCAMP5 SCAPER SCMH1 SCML1 SCP2 SCRG1 SCRIB SCUBE2 SDHC SDR39U1 SEC11A SEC14L2 SEC16A SEC24B SEC24C SEC24D SEC31A SEC61A1 SELE SELENBP1 SELENOF SELENOI SELENOT SEMA3E SEMA4B SEMA4C SENP5 SENP7 SEPTIN11 SEPTIN2 SEPTIN6 SEPTIN7 SERBP1 SERF2 SERGEF SERPINA1 SERPINB1 SERPINB6 SERPING1 SESN2 SESTD1 SETD2 SETD5 SETD9 SETDB2 SETMAR SETX SF3B3 SFSWAP SGCD SGCE SH3BP5 SH3PXD2A SH3TC1 SH3YL1 SHF SHISA5 SHOC2 SIK1 SIK3 SIL1 SIPA1L1 SIRT2 SKA2 SLAIN2 SLAMF7 SLC15A4 SLC20A2 SLC22A17 SLC25A14 SLC25A16 SLC25A29 SLC25A32 SLC25A36 SLC25A40 SLC26A11 SLC2A11 SLC2A4RG SLC33A1 SLC35E2B SLC35F2 SLC35F5 SLC38A1 SLC3A2 SLC41A2 SLC4A7 SLC50A1 SLC66A2 SLC7A2 SLC8B1 SLFN11 SLFN12L SLMAP SMAD1 SMAD5 SMARCE1 SMC4 SMG7 SMN2 SMPD4 SMTN SMU1 SNAPIN SNRK SNW1 SNX5 SNX9 SOD1 SORBS1 SORBS2 SP140L SP3 SPAG16 SPATA13 SPATA7 SPATS2L SPIN1 SPP1 SPRING1 SPRY1 SPTAN1 SQSTM1 SRCAP SRD5A1 SREBF1 SREBF2 SREK1 SREK1IP1 SRGAP3 SRP68 SRPRA SRPRB SRRM1 SRSF11 SRSF4 SS18 SS18L1 SSB ST13 ST14 ST3GAL1 ST3GAL3 STAMBP STAT6 STAU2 STEAP3 STIM2 STING1 STK16 STK40 STOML2 STRN3 STRN4 STX3 STX4 STXBP5 SUB1 SUCO SUGT1 SULF1 SUN1 SUZ12 SYNCRIP SYT7 SYTL2 TACC1 TAF1D TANC1 TANC2 TANK TAOK3 TAPBP TAPT1 TARBP2 TASOR2 TASP1 TAT TBC1D14 TBC1D2B TBC1D5 TBC1D8 TBPL1 TBX2 TBX3 TCEA3 TCEAL4 TCEAL8 TCERG1 TCF12 TCF20 TCF7L2 TCP1 TDP1 TEAD1 TENT2 TEP1 TERF2 TES TESC TET2 TEX30 TFIP11 TFPI TGIF2-RAB5IF TGS1 THAP3 THAP6 THNSL2 THOC2 THUMPD2 TIA1 TIAL1 TIMCC TIMM17B TIMM8B TIMP1 TINAGL1 TINF2 TJAP1 TJP1 TJP2 TLCD5 TLE3 TM2D1 TM2D3 TM9SF3 TMCO6 TMEM106B TMEM106C TMEM116 TMEM119 TMEM120B TMEM126B TMEM139 TMEM141 TMEM150A TMEM168 TMEM175 TMEM234 TMEM254 TMEM263 TMEM39A TMEM44 TMEM50B TMEM51 TMEM62 TMEM63A TMEM8B TMPO TMPRSS3 TMX2 TNC TNFAIP2 TNFRSF10B TNFRSF12A TNFSF12 TNIP1 TNRC6A TNXB TOLLIP TOMM34 TOP3B TOP6BL TOR1AIP2 TP53I11 TPCN1 TPD52L2 TPM1 TPM4 TPP2 TPRG1 TPT1 TRA2A TRAFD1 TRAK2 TRAPPC10 TRAPPC6B TRIM14 TRIM26 TRIM27 TRIM35 TRIM37 TRIP11 TRMO TRMT2B TRNAU1AP TSC1 TSC2 TSC22D1 TSC22D2 TSEN15 TSFM TSNARE1 TSPAN7 TSR1 TSTD1 TTC12 TTC36 TTC6 TTC8 TTI1 TTLL11 TUBA1C TUBB4B TUBB6 TUBGCP6 TUFT1 TUG1 TUSC3 TUT7 TXLNA TXNRD1 TYMS TYSND1 U2SURP UAP1 UBA1 UBA5 UBAP2 UBE2B UBE2D3 UBE2F UBE2G1 UBE2G2 UBE2J2 UBE2K UBE2Q2 UBE2S UBE2V1 UBE4B UBN1 UBOX5 UBQLN1 UBQLN4 UBR1 UBR5 UBTF UFC1 UGP2 UIMC1 UQCRB URGCP UROS USO1 USP10 USP12 USP15 USP21 USP25 USP3 USP32 USP34 USP42 USP53 USP54 USPL1 UVRAG VAV3 VCAN VCF1 VDR VEGFA VEZT VIPAS39 VKORC1 VKORC1L1 VLDLR VMP1 VPS13B VPS26A VPS26C VPS37B VPS45 VTA1 VWDE WAC WARS1 WASF1 WBP1 WBP11 WDFY3 WDPCP WDR45 WDR73 WDR82 WDSUB1 WIPF1 WIPI1 WIZ WLS WNK1 WRNIP1 WSB1 WWP1 XIAP XPA XPNPEP3 XPO6 YAF2 YAP1 YBX1 YBX3 YEATS2 YIPF1 YPEL5 YTHDF3 YWHAB YWHAE YWHAQ YY1 YY1AP1 ZBTB17 ZBTB25 ZBTB38 ZBTB7B ZC2HC1A ZC3H11A ZC3H14 ZC4H2 ZCCHC10 ZCCHC8 ZDHHC16 ZDHHC20 ZDHHC5 ZDHHC7 ZDHHC9 ZEB1 ZFAND1 ZFAND5 ZFAT ZFR ZFTA ZFX ZHX3 ZKSCAN8 ZMAT1 ZMIZ1 ZMIZ2 ZMYM5 ZNF10 ZNF107 ZNF136 ZNF138 ZNF142 ZNF143 ZNF146 ZNF182 ZNF195 ZNF227 ZNF248 ZNF26 ZNF263 ZNF266 ZNF274 ZNF28 ZNF292 ZNF302 ZNF317 ZNF333 ZNF33B ZNF346 ZNF37A ZNF384 ZNF385D ZNF394 ZNF433 ZNF512 ZNF516 ZNF532 ZNF550 ZNF561 ZNF585B ZNF598 ZNF621 ZNF638 ZNF639 ZNF655 ZNF664 ZNF680 ZNF7 ZNF706 ZNF789 ZNF821 ZNF823 ZNF875 ZNG1A ZNG1E ZNRF2 ZRANB1 ZSCAN21 ZSCAN9 ZZZ3
Column: srep01689-s2.xls-S41_NBS_vs_Non-TNBC-Unnamed_9
Caption: Supplementary InformationSupplementary Files

Genes (19): AGPAT3 ALPK1 BMP1 CAPRIN2 CCHCR1 CCNL2 CDK13 CEP78 CNOT2 GAK HMGN1 MGRN1 PKP4 PPP1R12A RABGGTA RNF216 RSRC2 SYTL2 TCP1
Column: srep01689-s2.xls-S42_NBS_vs_HER-2_ve-Normal_Breast_Tissue_vs_HER-2_ve_BC
Caption: Supplementary InformationSupplementary Files

Genes (12): AUP1 BLTP1 HPS5 IKBKB MBD5 MYCBP2 NFIB PACRGL PPP1R12A PTPRE THOC2 USP48
Column: srep01689-s2.xls-S42_NBS_vs_HER-2_ve-Unnamed_1
Caption: Supplementary InformationSupplementary Files

Genes (48): ANK3 ARFGAP2 AXL CLASP2 CNN2 CNOT2 CTTN DENND5A DGUOK DHX9 DLG5 EIF4A1 EPB41L1 EPS8L1 FGD4 FOXJ2 FYN HPS5 INTS3 ITGB6 LARS1 LIMK2 MEF2D MKRN1 NCOR2 NFIB NOTCH3 NPHP3 NR4A1 NT5C2 PHF12 PKP4 PPP1R12A PTPN13 PUS7 RC3H2 RNF14 SCAF8 STXBP3 TAF2 TBC1D22A TCP1 TLK1 TNFSF12-TNFSF13 TRIM24 TSC1 USP25 WRAP73
Column: srep01689-s2.xls-S42_NBS_vs_HER-2_ve-Unnamed_2
Caption: Supplementary InformationSupplementary Files

Genes (54): ACCS AFAP1L2 ALPK1 AUP1 BRAT1 CAPRIN2 CCHCR1 CCNL2 CEACAM19 CELF2 COL9A3 COP1 CRTC2 DENND5A DENND6B DNAJC4 DPAGT1 EFCAB7 ELMO2 ENPP2 EPS8L1 FAHD2A GAK GLYCTK HEXD HMGN1 HTT IFRD2 INTS3 ITSN2 KRI1 LDLRAP1 MAP2K2 MAT2A MICALL2 MKRN1 MLXIP MPDZ NCOR2 NPHP3 PEX1 RABGGTA RPS4X RSRC2 SEMA3B SFI1 SH3BP2 SPTAN1 SYNE1 TFAP2A UNC119 WRAP73 YBX3 ZFYVE26
Column: srep01689-s2.xls-S42_NBS_vs_HER-2_ve-Unnamed_3
Caption: Supplementary InformationSupplementary Files

Genes (88): ACACA ACCS AGPAT3 AHI1 ALPK1 ANK3 ANKMY1 ASAP1 ATP11B AXL CAMK2D CAPRIN2 CARMIL1 CCDC88C CCNL2 CCNT2 CDK8 CEP164 CHD8 CNOT2 CTTN DENND5A DGUOK DHX9 DOCK9 EIF4A1 ENO1 ENPP2 EPB41L1 FIP1L1 FMNL2 FYN HMGN1 IFRD2 INPP4B ITGB6 JAG1 LARP1 LEF1 LIMK2 LRRC28 LTN1 MAP4 MARK2 MBD5 MEF2D MKRN1 MYCBP2 MYO18A NBAS NCOR2 NFIB NFXL1 NOTCH3 NT5C2 OCRL PACRGL PDIA3 PDPR PHF12 PHF14 PIKFYVE PIP5K1B PKP4 PPP1R12A RC3H2 RNF14 RNF216 RPS24 RSRC2 SLC35E2B SORBS2 SPOPL SYNE2 SYTL2 TAF2 TANK TCF12 TCP1 TEP1 TRAPPC10 TRIM24 UBE4B UHRF2 USP25 YAP1 YBX3 ZNF528
Column: srep01689-s2.xls-S42_NBS_vs_HER-2_ve-Unnamed_4
Caption: Supplementary InformationSupplementary Files

Paper: PMC3631769 (part 8 of 12)
